Source: Rummagene, which extracts columns of genes from supplementary tables. Genes are given as human symbols even where the study used another organism, and not in the table's order.

Genes (65): ACSL5, AHNAK2, AMIGO2, ANLN, ANO1, ASPM, BIK, BMAL2, CA4, CDH3, CENPF, COL12A1, COL17A1, COL1A1, COL1A2, COL3A1, COL5A2, CST2, DHRS9, DKK1, EGLN3, EPHX2, ERP27, F11, FAM3B, FAP, FBXO32, FGD6, FN1, FSCN1, GAS2, GJB2, GPRC5A, ID1, IGFL2, INHBA, KCNJ16, KCNN4, KLB, LAMC2, LEMD1, LOXL1, MBOAT2, MMP12, MT1M, NOX4, NTM, PCDH7, PDK4, PLAU, POSTN, RHBDL2, S100A11, S100A2, S100A4, SERPINB5, SFRP4, SLC2A1, SLC4A4, SLPI, SPOCK1, STYK1, TGM2, TMED6, TRIM29
Column: oncotarget-08-110849-s002.xlsx-Additional_file_8-Table_S5_Results_of_time-dependent_ROC_curve_analysis_and_COX_univariable_analysis
Caption: < 0.25 and AUC ≥ 0.55 were utilized to construct LASSO COX regression model (**Supplementary Table 5**)

Paper: PMC5762289
